Gene lists read by software from the paper's tables and supplementary files (Rummagene). Names were converted to human gene symbols, whatever the organism studied; row order is not kept.

Genes (8): F3, F5, MSH5, HMX1, DIO2, ATP5PF, F7, ACKR2
Column: fpls-13-920284.nxml--Unnamed_10
Caption: sensor locations for February, March, April, May, June, July, and October are given in **Table 4**  Seasonal variation in optimal sensor placementvD4D5F1D6D3C4D2C6F7E1(10)

Genes (9): HMX1, F7, MSH5, ACKR2, MAB21L3, F5, DIO2, ATP5PF, F3
Column: fpls-13-920284.nxml--Unnamed_12
Caption: sensor locations for February, March, April, May, June, July, and October are given in **Table 4**  Seasonal variation in optimal sensor placementvD4D5F1D6D3C4D2C6F7E1(10)

Genes (5): C4A, DIO3, C6, MAB21L3, C2
Column: fpls-13-920284.nxml--Unnamed_20
Caption: sensor locations for February, March, April, May, June, July, and October are given in **Table 4**  Seasonal variation in optimal sensor placementvD4D5F1D6D3C4D2C6F7E1(10)

Genes (7): C6, C4A, F7, ACKR2, DIO2, MAB21L3, DIO3
Column: fpls-13-920284.nxml--Unnamed_25; fpls-13-920284.nxml--Unnamed_27; fpls-13-920284.nxml--Unnamed_28; fpls-13-920284.nxml--Unnamed_29
Caption: sensor locations for February, March, April, May, June, July, and October are given in **Table 4**  Seasonal variation in optimal sensor placementvD4D5F1D6D3C4D2C6F7E1(10)

Genes (8): C6, DIO2, C4A, ACKR2, MAB21L3, F5, F7, DIO3
Column: fpls-13-920284.nxml--Unnamed_26
Caption: sensor locations for February, March, April, May, June, July, and October are given in **Table 4**  Seasonal variation in optimal sensor placementvD4D5F1D6D3C4D2C6F7E1(10)

Paper: PMC9301965
